Paper: PMC12151186
Gene lists read by software from the paper's tables and supplementary files (Rummagene). Names were converted to human gene symbols, whatever the organism studied; row order is not kept.

Column: mmc1.docx-5-Gene
Genes (38): ABL1, AKT2, ANGPT2, BRCA1, CASP9, CCND1, CDK1, CDK2, CDKN2A, EGFR, GNAI1, GNAI3, ITGAV, ITGB1, KRAS, MAP2K1, MAP4K4, MAPK11, MAPK12, MET, NRAS, PAK2, PAK4, PIK3CA, PPARD, PPP2CA, PPP2R1A, PTPN11, RAC1, RRAS, SHC1, SMAD3, SPHK1, TGFBR1, TNFRSF1A, TRAF2, VEGFA, VEGFC
